Paper: PMC7587854
Gene lists read by software from the paper's tables and supplementary files (Rummagene). Names were converted to human gene symbols, whatever the organism studied; row order is not kept.

Column: main.nxml--Gene
Caption: significantly higher (P < 0.05) in LB and HB than in the HD group (**Table 7**)  Effect of NAM and BA supplementation and stocking density on mRNA expression of fiber type and vascular development genes from day 21 to 42TNNI1TNNI2TNNI1-2ANGPT1ANGPT2ANGPTL2ANGPTL3VEGF
Genes (18): FBXO9, ANGPTL3, FBXO32, MSTN, FBXO34, MYOG, FBXO8, TNNI1, ANGPT2, FBXO38, MYF6, FBXO7, ANGPTL2, ANGPT1, FBXO22, VEGFA, MYF5, TNNI2

Column: main.nxml--Gene_Name
Genes (7): TNNI2, ANGPT2, ANGPT1, VEGFA, TNNI1, ANGPTL2, ANGPTL3
